Paper: PMC10308648
Gene lists read by software from the paper's tables and supplementary files (Rummagene). Names were converted to human gene symbols, whatever the organism studied; row order is not kept.

Column: 12891_2023_6664_MOESM1_ESM.xlsx-Sheet1-Supplementary_file_2_The_list_of_pyroptosis_genes
Caption: largest fully public gene expression resource that collects gene expression data for multiple species [**2**]  Additional file 1: Supplementary file 2. List of pyroptosis genes
Genes (52): AIM2, BAK1, BAX, CASP1, CASP3, CASP4, CASP5, CASP6, CASP8, CASP9, CHMP2A, CHMP2B, CHMP3, CHMP4A, CHMP4B, CHMP4C, CHMP6, CHMP7, CYCS, ELANE, GPX4, GSDMA, GSDMB, GSDMC, GSDMD, GSDME, GZMA, GZMB, HMGB1, IL18, IL1A, IL1B, IL6, IRF1, IRF2, NLRC4, NLRP1, NLRP2, NLRP3, NLRP6, NLRP7, NOD1, NOD2, PJVK, PLCG1, PRKACA, PYCARD, SCAF11, TIRAP, TNF, TP53, TP63

Column: 12891_2023_6664_MOESM5_ESM.xlsx-Sheet1-Supplementary_file_6_Calculation_of_the_highest_scoring_gene_using_Cytohubba
Caption: tried the four most commonly used algorithms (MCC, MNC, EPC, and DEGREE) (Supplementary file **6**)  Additional file 5: Supplementary file 6. Calculation of the highest scoring gene using cytoHubba
Genes (65): ADA, ADGRG1, ADRB2, AKR1C3, APOBEC3G, ARHGEF3, ARPC5L, ASCL2, CCL4L1, CD160, CD244, CD247, CEP78, CFL1, CHST12, CLIC3, CLIP2, CX3CR1, DYNC1H1, ENPP4, ENPP5, EOMES, FASLG, FGFBP2, FLNA, GNLY, GZMA, GZMB, GZMH, GZMM, HCST, HOPX, ID2, IFNG, IL2RB, ITGAL, KIR2DL3, KLRD1, KLRF1, KLRG1, LAG3, MEX3C, NCR3, NHERF1, NKG7, OSBPL5, PAFAH2, PCM1, PLAAT3, PLAAT4, PRKCH, PTGDR, PTGDS, PTPN4, PYHIN1, RHOC, RUNX3, S1PR5, SERPINB6, SH2D1B, SLAMF6, STAT4, TBC1D31, TNIK, YWHAQ
